Gene lists read by software from the paper's tables and supplementary files (Rummagene). Names were converted to human gene symbols, whatever the organism studied; row order is not kept.

Genes (19): DAPK1, CHST7, RAB7A, CDH12, KCTD19, TMC2, MLIP, TRMT2B, TCF4, PSD3, HSPA4L, ZNF670, ARHGAP11B, RBMS3, FHIT, KIAA1549, MACF1, SPATA2L, COLEC12
Column: mmc1.pdf-1-Unnamed_1; mmc2.pdf-9-Unnamed_1

Genes (6): TCF4, ROBO2, MARK1, RREB1, GRID2, COLEC12
Column: mmc1.pdf-2-Unnamed_1; mmc2.pdf-10-Unnamed_1

Paper: PMC13757288
